Paper: PMC6075434
Gene lists read by software from the paper's tables and supplementary files (Rummagene). Names were converted to human gene symbols, whatever the organism studied; row order is not kept.

Column: aging-10-101508-s005.csv--UCSC_RefGene_Name
Genes (165): SLC35D4, USB1, PIPOX, PLK1, SNX8, TUBB2B, STXBP5L, NAV3, ZNF518B, CD274, MGP, CUEDC1, CYP2W1, CHST3, GFOD1, FIGN, PTPN6, AKR1C3, ISL2, HOXC10, SST, SPMIP3, BAIAP3, SELP, FKBP14, NHLRC1, ZBTB38, SPATS1, FPR1, TFAP2E, FAM50B, SLC7A11, SNX29, KAT2B, CD248, WNT3A, HOXA9, TBATA, LSP1, UBA7, UNKL, ZNF549, SH3PXD2A, ARHGEF10, CLOCK, TBR1, IPO8, RSAD2, VGF, ACY1, MYO10, ADAMTS6, RORC, TNP1, SYCE2, SLC25A29, ADRB1, ELOVL2, EPN3, PNMT, EVA1C, SCN11A, GDNF, CCDC88C, KCNS1, ZIK1, TRIM15, ATP4A, RUNX3, PPP1R16B, PDCD1LG2, TNFSF10, NPDC1, SBF1, HLA-DOB, MKLN1, MEIS1, GREM1, CDK14, DLX5, ZC3H12D, SEMA6B, MAST3, GPR25, CHMP4C, SCAP, FFAR1, F5, STING1, RXFP3, BCL2, PRRT1, GLI3, PRMT8, OTUD7A, TRIM47, BCO1, PTGER2, FBXL16, NRIP3, SORCS2, ZMYND19, RPA2, KLF2, GPR62, CALB1, H2BC11, PDK4, MRTO4, CSPG5, CELF6, DCP2, IRS1, WDR64, PDE4C, TNF, TEAD1, RGS20, GPR142, RHOJ, TBX15, EVC, KLF14, DAGLA, ARHGAP22, SOAT1, DDX60L, SEC14L2, CCNI2, BSN, ZBTB18, APOL6, FZD9, ZNF783, CBX7, PENK, GPR15LG, RTP4, CCDC102B, RANBP17, HPCAL4, ARIH1, SLC7A5, BMI1, CLPTM1L, ARSG, BOC, FAM81A, RGCC, CHST11, LAG3, ARID5A, GPR12, MPPED1, ADGRB2, EHBP1L1, VPS18, TRIM59, CHD9, PARP4, EPHA10, HDAC4, SLC36A2, ARMC2, ITGA2B
